Paper: PMC4987721
Gene lists read by software from the paper's tables and supplementary files (Rummagene). Names were converted to human gene symbols, whatever the organism studied; row order is not kept.

Column: srep31707-s13.xls-All_results-Unnamed_2; srep31707-s13.xls-All_results-Unnamed_11; srep31707-s13.xls-All_results-Unnamed_15; srep31707-s13.xls-All_results-Unnamed_20; srep31707-s13.xls-All_results-Unnamed_24
Caption: Supplementary Table 2
Genes (553): ARHGEF18 RHOQ CFL1 CST6 ARHGEF7 PAK2 TIMP1 GPC6 SMPX KEAP1 DIAPH3 DAAM2 ARHGEF16 TRIP6 CDH2 ARHGAP24 MAPK8 KISS1 ELMO2 DOK1 PARD6A HIPK3 ITGB1BP1 NHERF1 KATNB1 TMSB10 DOCK5 CSRP1 FLNC PDPK1 GADD45B OSTF1 ABR FGD2 PDLIM1 CD47 MSX1 ASAP2 NEDD9 ARHGAP21 DOCK1 PTPN12 ARHGEF1 CAPN2 CDC42 MCF2L MYO1C ARHGAP29 ADAM9 PREX2 TRPM7 RHOA CAPN6 ITGB6 PTK2B SPRY2 LRP1 PSTPIP1 PTK2 MMP2 SRGAP1 SPRY1 ENG TIMP2 CTNNA1 RABGAP1 PIP5K1C ITGA8 ITGAD DNAJB9 SORBS2 SPTAN1 DAB1 LPP OPHN1 GNA13 ARHGEF15 ARAP2 ARHGAP5 TNS3 ARHGDIB LIMK1 PKD1 ARPC5 RDX LASP1 ARHGEF3 FSCN3 ACTN1 MYO10 SPRED2 CAPN3 DDR1 ARHGEF17 RAPGEF2 ADD1 SVIL HRAS ECT2 TSPAN7 SH3KBP1 MYL5 STAT3 CAPZA2 CXCL2 FHOD3 JUP GRB7 TNS1 CABLES1 RHPN2 EVL ADAM12 ZBTB17 ARHGAP35 NCK1 NRAS LCP1 CRIPT GDI2 FSCN2 DOCK4 PTRH2 PFN2 IRS1 PLAUR CTSB MTA2 DOCK3 SLC3A2 CD9 HSPA2 RASSF1 ACTR3 WASF3 PXN WASF1 SGPP1 ASAP1 SIRPA PIP5K1A DNAJC27 BCAR3 IQGAP2 NCKIPSD TUBA4A ADAM17 ARHGEF2 PTPN6 AGAP2 MMP9 ITGB3BP FARP1 PABPC1 ITGAX RHPN1 ARPC2 PLXNB1 ARHGDIG LGALS2 ARHGEF4 WASF2 FGD3 VASP KIAA1217 RAF1 ITGB1 PTPRA PAK3 ITGA4 ARHGAP26 TRIP10 FLNB ARHGEF6 ARHGEF11 PTPRT TNNI2 GSTM1 MYOM1 SEMA3F SOS1 APBB2 DNM2 LIMS3 KIAA0319L INSR LGALS3 MUC1 PLD1 GJA1 GJB2 HSPG2 PIP5K1B CXCL1 PDLIM3 CAV1 DOCK11 NRP2 TSPAN8 ITGA9 INPP5D ITGAV FERMT3 VIL1 CD82 CTTN ACTN4 PIK3R1 PELO RABGEF1 CRK TGFB1I1 ILKAP DES CD81 ITGB3 PIK3R2 ACTN2 SYK RAPGEF1 DDR2 NF1 NCK2 PIK3CA VAV2 STAM2 VEGFA CSK TLN2 CORO1C TPTE TPM4 ITGB2 KCNH2 FSCN1 MMP1 EPS8 NCAM1 ARAP1 ITGA3 IL24 SLC9A1 MYL6 HSPB1 VIM VEGFC PRKD1 PAK5 AKT1 FRMD4B GIT2 ARHGAP1 ARFGAP1 RHOG CEACAM1 PARVB CDH3 SCYL3 DNM1 ACAP1 RTKN INPPL1 DAB2 LCK GPR31 CALR TRIO SORBS3 PFN1 CORO1B NMRK2 ARHGAP4 ITGB1BP2 TEX9 PKN1 ENAH ROCK1 ITGBL1 TNK2 DOCK6 GRB2 CITED2 NET1 FLNA RICTOR FHOD1 GSN DUSP4 KATNA1 DIAPH1 LYN MYO1B MYO15A CASK PLS3 SDC2 ROCK2 MMP28 RSU1 SYNM GIPC1 RAC1 SPTBN1 SHC3 SAT1 PAK1 ARPC3 MTA1 VEGFD CD37 MAPK3 NUMB SRGAP2 RAP1A PLEC TNFRSF13B TPTE2 CD151 MMP3 DNM3 TSC2 TNS2 ARF1 WASL DOCK10 PTPRD FHL2 APC THY1 MYBL2 GPC1 RHOF CDH12 VAV1 GDI1 CDH1 SKAP2 PTPA AMFR TBCB RALA PLXNA1 CDH5 FERMT2 PHB1 RHOU SDC4 ARHGAP45 CD302 POSTN BCAR1 KTN1 TUBA1C ILK PDK1 ITGA10 ITGA2B ZYX VAV3 CALR3 SORBS1 RAB21 MMP14 SGPP2 RND3 PTPRO ARAP3 WAS VEGFB ITGA7 SDCBP ABI2 SEMA3C GPER1 TSC1 MSN IQGAP1 PPFIA4 SDC3 GAB1 CAV3 EPCAM NRP1 FARP2 LPXN NEXN CD44 BEX3 CORO1A TPM1 ANXA5 RASGRF1 ELMO1 AKAP13 PTPRF NRCAM RHOJ SEMA3A ARHGAP10 MAPK8IP3 SSX2IP ITGB8 CTSL ITGAE ARHGAP9 ELMO3 CHN2 MYLK EZR PARVG MYH10 ARHGAP8 FGD1 TRIOBP TESK1 ITGAL PIK3CG RHOB ACTB RACK1 PPP1R13B RAVER1 LIMD1 PLCG2 TNS4 PTPRH ARHGEF5 GJA5 PPP1R12B CD63 PTPN1 TPM2 PTK6 TEC VCL TPM3 PLD2 MYO9A PREX1 ARHGAP6 PARVA ACAP2 ADD3 SHC2 MAP2K1 FBLIM1 PIK3CB ACTG1 TSPAN4 PAK6 ARHGDIA TIAM1 FMN1 CTNND1 PLS1 SRC RAC3 ARHGAP32 DAAM1 ARHGAP17 STARD8 ITGAM PRKACA RASA1 FMN2 ARHGAP20 CAMLG S1PR2 APPL1 PLCG1 RHOD DOCK8 FYN TJP2 BAG1 GIT1 PKD2 NME3 LGALS1 ARHGEF12 RAB11A LIMS1 SDCBP2 NF2 ITGB4 AJUBA PVR CTSD NUDT16L1 CAPNS1 ARPC4 RAC2 G3BP2 CRKL MARCKS ITGA6 BCR CD53 SHC1 NECTIN3 MYO7A MYH9 CTSV PAK4 ITGB7 ITGA2 CTNNB1 PDCD6IP DAPK1 PTPN2 IRS2 TIMP3 PIK3R3 MYO6 ITGA5 PTPN11 ADAM15 CLIP1 RHOC DNM1L ITGB5 MTSS1 SDC1 ZBP1 CAPN7 PPFIA1 MCF2 ARHGEF25 TLN1 CBL TRAF3 RHOV GJB1 CAV2 NGEF PTEN SOS2 CDH11 ALOX15 KRAS ARPC1B CAPZA1 STAM MYO5A DIAPH2 FILIP1 TIAM2 MAPK1 ARPC1A TES RAB25 LPAR3 MYO9B

Column: srep31707-s12.xls-Sheet1-Gene_Symbol
Caption: Supplementary Table 1
Genes (554): CD302 CRKL ADD1 APBB2 ARPC4 PVR ARPC3 ITGA10 ITGB1 INPPL1 PFN2 PARVA TPTE LCK PLS3 PIK3R1 AKAP13 ARHGAP17 KCNH2 PARD6A GJB2 CTNNB1 CAPNS1 PFN1 ITGA6 FBLIM1 RAF1 PXN TRAF3 CD44 MYO1C IRS2 PPFIA4 TNS2 HIPK3 CRK SEMA3C GJB1 ARHGAP35 CDH12 LCP1 ADAM12 NECTIN3 PTEN CAPN6 MMP1 RALA SEMA3F IQGAP2 LGALS1 G3BP2 RAB11A GIPC1 DNM3 RHOU PTK6 CORO1B BCR CD37 TBCB MAPK8IP3 TPM2 PLCG2 CBL GPR31 CDH11 PAK4 VAV3 RHOV ACAP2 RASSF1 ABI2 OPHN1 NCAM1 PABPC1 KTN1 PTPRF ANXA5 LIMS1 FARP2 RHOF VAV2 RAP1A DNAJB9 CTTN TRIOBP PKN1 CD63 GJA5 LGALS2 JUP RASGRF1 CASK ARHGEF3 ITGA2B ASAP2 ARPC1B ITGB5 ARHGEF17 PTK2 SRC CAPN7 ITGB1BP1 FHOD3 NF1 LYN ACTN4 ELMO2 ITGB3 ADAM15 GAB1 ITGB6 KEAP1 SLC9A1 NEDD9 SPRY1 NCK2 PKD1 SKAP2 ARHGEF4 PIP5K1C TGFB1I1 PIK3R2 SHC1 LIMK1 STAM MYLK ITGB3BP MCF2L ROCK2 APPL1 TPTE2 IRS1 TSPAN7 SIRPA NHERF1 ARF1 CAPZA2 SMPX SYNM CTSD TRIO APC RICTOR RHOA ARHGEF25 RHOB TIMP2 DAAM1 ARHGEF5 MYOM1 TLN2 PARVB PSTPIP1 SH3KBP1 CST6 FRMD4B ARHGAP8 HRAS CSK CABLES1 SOS1 FLNA PLAUR SHC3 FSCN1 DOCK6 ABL1 LASP1 DUSP4 VIL1 ACTR3 LIMD1 ITGAV CRIPT CAMLG CDH5 PKD2 PPP1R13B PIP5K1B LRP1 CORO1A TRIP10 TLN1 DOCK1 NCK1 FERMT3 TIMP1 TRIP6 SPRED2 FARP1 ZBP1 SCYL3 FLNB ADAM17 PRKACA ARPC2 CD53 TNS4 RHOC SPTBN1 BEX3 DDR1 VAV1 FGD2 MYO9B CD81 SGPP1 ITGA2 ARHGAP20 MYH9 CAPN3 PDLIM3 HSPA2 VIM SDCBP2 DNM1L VEGFB MSN PDPK1 IQGAP1 TPM1 ARHGEF1 PTPRT GIT2 ARHGAP6 GRB2 ARHGEF2 ARAP3 EZR MMP3 AJUBA MMP9 RAPGEF1 PTPA PLXNA1 SDC3 SDC1 DES AGAP2 CTNNA1 TSPAN4 CTSV MYO1B ARHGAP29 DNAJC27 NRP1 ITGB7 PPP1R12B NMRK2 MUC1 SORBS1 ITGAX SPTAN1 CORO1C MYO5A LPP DOCK10 FMN2 CAPZA1 PIK3R3 RAC2 GPER1 MYO10 FGD3 ARHGDIA KISS1 PTRH2 MMP14 MYBL2 PTPRO MAP2K1 NRAS ARHGAP21 PARVG SDC4 ACTN2 ITGAL TSC2 NUDT16L1 NF2 MSX1 RABGAP1 LPXN IL24 PLD2 INPP5D PDLIM1 ILKAP ITGA5 DDR2 ITGBL1 ZBTB17 ARHGEF6 PTPN11 CALR3 WASF3 RAC1 SEMA3A WASF1 AMFR OSTF1 TPM3 GADD45B PHB1 DAB2 BCAR3 FSCN3 CHN2 MARCKS RHOJ RHOD ACTB BCAR1 ITGB4 DOCK4 RABGEF1 ILK TIMP3 CXCL2 STAT3 ARHGAP45 ELMO3 RAB21 SDC2 ARHGEF15 INSR NRCAM SOS2 CXCL1 PTPRD PLEC CAV3 SDCBP TUBA1C PIP5K1A TNK2 PIK3CG NCKIPSD PAK3 TES S1PR2 PAK6 DOCK3 ITGB8 AKT1 MAPK8 CDH1 SGPP2 PDCD6IP ARAP2 MYL5 MMP2 WASL DIAPH1 ITGAD FSCN2 PTPN12 ACAP1 LPAR3 EPS8 ELMO1 MYL6 ALOX15 CD47 SLC3A2 CITED2 ITGAE TSC1 CDC42 PRKD1 STARD8 MYO7A TNS3 PLCG1 ACTN1 ITGA4 ARHGEF11 RSU1 TRPM7 LIMS3 MTSS1 PLXNB1 NUMB GPC6 PTPN2 DNM1 CD151 FHL2 THY1 EPCAM ARHGEF12 RACK1 GDI1 HSPG2 SHC2 DOK1 TUBA4A VASP ARHGAP10 GNA13 PLD1 RHOG GRB7 PTPRH BAG1 CAPN2 MYH10 ARHGAP9 GDI2 PTPN1 PTPN6 DIAPH2 NRP2 SRGAP1 PELO POSTN ARHGEF7 CTNND1 GPC1 NME3 RAVER1 TESK1 ENG NET1 ARHGAP24 ARPC5 DOCK11 ARAP1 RDX CSRP1 PPFIA1 PIK3CA TMSB10 DAB1 ITGB1BP2 FERMT2 SRGAP2 ZYX ARHGDIB CLIP1 SORBS2 ITGB2 RAB25 FILIP1 DNM2 ARHGEF16 SPRY2 GSN CTSB KIAA0319L TNS1 ITGA3 TIAM1 ITGA9 FLNC WAS GSTM1 MAPK3 TIAM2 DOCK5 ENAH PREX2 WASF2 TSPAN8 PAK5 ABR GJA1 RAPGEF2 ITGAM ARPC1A RTKN CDH3 VEGFC DOCK8 KRAS CEACAM1 FGD1 FYN RHOQ ARHGAP5 TJP2 MYO15A ROCK1 MAPK1 RHPN1 DIAPH3 MMP28 PAK2 SAT1 RHPN2 FHOD1 ARFGAP1 NEXN TEC CAV2 ECT2 ITGA7 SSX2IP DAAM2 CTSL PDK1 MYO6 PLS1 MCF2 STAM2 SVIL ARHGEF18 PIK3CB ADD3 RAC3 RASA1 PREX1 ASAP1 ITGA8 MTA2 LGALS3 KATNA1 NGEF ARHGDIG SYK CDH2 TNFRSF13B MTA1 KIAA1217 CAV1 ARHGAP4 EVL ARHGAP1 SORBS3 KATNB1 TPM4 PTK2B VEGFD MYO9A FMN1 ARHGAP32 VCL CD9 CALR HSPB1 PAK1 TEX9 DAPK1 GIT1 CD82 ACTG1 TNNI2 VEGFA ARHGAP26 ADAM9 CFL1 RND3 PTPRA

Column: srep31707-s14.xls-Sheet1-gene_symbol
Caption: Supplementary Table 3
Genes (63): ARAP3 MMP1 TPM4 ECT2 CORO1C CD37 SORBS2 NUMB PTPN1 PTK6 PLD2 PAK2 MYO7A SDC1 HIPK3 MYO15A LIMD1 ADAM17 MYH9 SH3KBP1 WASL SHC3 MYH10 KEAP1 SDC2 TSPAN8 PTPRO ARHGEF2 PREX2 SMPX SYNM TIMP3 HSPB1 CAPN6 RAC2 ARHGEF5 FILIP1 FLNA ENG NRP1 TPM3 MYO6 HRAS ITGB3BP KRAS DOCK8 SDC4 TPM1 ARHGAP24 SGPP1 IRS1 RHOJ PPP1R12B EPS8 RSU1 NHERF1 FYN CD47 ITGA7 DNAJC27 ACTR3 GIT1 CFL1
